Paper: PMC10274808 (part 2 of 2)
Source: Rummagene, which extracts columns of genes from supplementary tables. Genes are given as human symbols even where the study used another organism, and not in the table's order.

Column: media-2.xlsx-Table_S18-Gene; media-2.xlsx-Table_S19-Gene
Caption: (SSVI) algorithm 17 that scales well with thousands of genes and spots (Algorithm 1; **Supplementary Table 1**)
Genes (676): ABCA5, ABCC9, ACE2, ACSL5, ACTA2, ACTC1, ACTG2, ACTN1, ADAM12, ADAM28, ADAMDEC1, ADAMTS1, ADAMTS16, ADAMTS2, ADAMTSL4, ADD3, ADGRL1, ADIRF, AFP, AGPAT2, AGT, AHNAK, AHSP, AKAP12, ALAS2, ALCAM, ALDH1A1, ALDOB, AMN, ANGPTL1, ANGPTL4, ANKRD40CL, ANOS1, ANPEP, ANTXR1, ANXA1, ANXA4, AOC1, AOC3, APBB2, APCDD1, APLNR, APOA1, APOA4, APOB, APOC3, APOE, ARHGAP20, ARID3A, ARPC1B, ASB2, ASCL1, ASCL2, ASPN, ASS1, ASTN1, ATG4A, ATL1, BAIAP2L2, BASP1, BCHE, BEX1, BEX2, BGN, BOC, BTNL3, C11orf86, C11orf96, C14orf132, C19orf33, C1QTNF12, C1R, C1S, C1orf198, C1orf54, C1orf56, C3, C7, CA1, CA7, CALD1, CAMKMT, CAPN6, CAV1, CAVIN1, CAVIN2, CCDC152, CCDC80, CCL19, CCL2, CCL21, CCL3, CCN1, CCND2, CD14, CD19, CD200, CD248, CD34, CD36, CD44, CD68, CD74, CD99, CDA, CDC42EP3, CDH1, CDH17, CDH23, CDH5, CDHR2, CDHR5, CDK2AP1, CDO1, CEBPA, CEL, CELF3, CFI, CGNL1, CHP2, CHRM2, CHRNA3, CHST13, CKAP4, CLC, CLDN11, CLDN4, CLDN5, CLDN7, CLEC14A, CNN1, CNN3, CNP, CNTN1, COL12A1, COL14A1, COL1A1, COL1A2, COL26A1, COL5A1, COL5A2, COL6A6, COLEC12, COX7A1, COXFA4L3, CPE, CPS1, CPXM1, CRABP1, CRABP2, CREB5, CRMP1, CSF1, CSRP1, CSRP2, CTHRC1, CTSA, CTSC, CTSD, CTSH, CTSL, CUBN, CXCL13, CXCL14, CYBRD1, CYP2W1, DAP, DCLK1, DCN, DDC, DEFB1, DES, DGAT1, DHRS11, DIPK2A, DLK1, DNASE1, DNER, DPEP1, DPP6, DPT, DPYSL2, DPYSL3, DSTN, EBF1, EBF2, EBF3, EDNRA, EFNA1, EGFL6, EGFLAM, EGR1, EHD2, ELAVL4, ELN, EMILIN2, ENPP7, ENTPD1, EPCAM, EPHB2, EPS8L2, EPS8L3, ETS1, ETV1, ETV6, F13A1, F3, FABP1, FABP2, FABP4, FABP5, FAM3D, FAP, FBLN1, FBLN2, FBXO2, FBXO6, FECH, FGF7, FGFR1, FGFR3, FGL2, FHL2, FIBIN, FJX1, FKBP10, FLNA, FLRT2, FLT3, FLT4, FMOD, FNDC1, FOSB, FOXA2, FOXF1, FOXF2, FOXS1, FRZB, FSTL1, FTCD, FTH1, FTL, FUNDC2, FXYD2, FXYD3, FZD1, FZD4, G0S2, GADD45B, GAL, GAP43, GAS1, GASK1B, GCHFR, GDF10, GFRA2, GFRA3, GGCX, GIPC2, GJA1, GJA4, GJA5, GLI3, GLIPR1, GNAZ, GNG12, GNG3, GNS, GOLT1A, GPC3, GPD1, GPM6B, GPR15LG, GPR160, GREM1, GREM2, GRK3, GRP, GSTA1, GSTA2, GUCA2A, GUCA2B, GUCY1A2, GYPC, H1-2, HAND2, HBA1, HBA2, HBB, HBG2, HBM, HBZ, HCFC1R1, HDHD3, HES6, HEYL, HGF, HMBS, HMCN1, HMOX1, HNF4A, HOXB5, HPN, HTRA1, HTRA3, IFITM2, IGFBP3, IGFBP4, IGFBP5, IGFBP6, IGFBP7, IGFN1, IGSF10, IL17D, IL1R1, IL22RA1, IL40, INA, INAVA, INSM1, ISL2, ISLR, ITGA1, ITGA7, JAG1, JAM2, JCAD, KCNJ8, KCNMB1, KCTD12, KHDC1, KHK, KIF12, KIT, KLF2, KLHL4, KRT17, L1CAM, LAD1, LAMB3, LARP6, LDB2, LDB3, LGALS2, LGALS3, LGALS4, LGI2, LGR5, LHFPL6, LIFR, LIPH, LMOD1, LOX, LRIG1, LRP4, LRRC17, LRRC32, LRRC75A, LRRN1, LUM, LYVE1, LYZ, MACIR, MADCAM1, MAMDC4, MAP1B, MARCKS, MATN2, MCAM, MEIS1, MEIS3, MELTF, MEP1A, MERTK, MEST, METRN, MGP, MIA, MIF, MKI67, MLLT11, MMP16, MMRN1, MN1, MOCS1, MOGAT2, MPO, MPZ, MRC2, MSC, MSLN, MST1, MT-ND5, MT1H, MT1X, MTCL1, MTTP, MUC13, MUC17, MXRA5, MXRA7, MYADM, MYC, MYH11, MYH14, MYL9, MYLK, MYO1A, MYO7B, MYOM2, NAP1L1, NBEA, NCALD, NCAM1, NEFL, NELL1, NEU1, NFIB, NGF, NGFR, NHERF1, NIBAN1, NID2, NKX2-3, NKX3-2, NNAT, NOG, NOTCH3, NPR3, NPY, NR2F1, NR2F2, NR4A1, NRP1, NRP2, NTF3, NTN1, NTRK3, NTS, NUDT4, OAS3, OAT, OGN, OLFM1, OLFML1, OLFML2A, OLFML2B, OSR1, P2RX1, PALLD, PAMR1, PARM1, PAX5, PBLD, PCK2, PCOLCE, PCP4, PCSK1N, PCSK5, PDE11A, PDGFRA, PDLIM2, PDLIM7, PDZK1, PDZRN3, PECAM1, PEG10, PEG3, PENK, PEPD, PHGR1, PHKG1, PHLDA1, PHOX2A, PHOX2B, PI15, PLAAT3, PLAC9, PLAT, PLP1, PLPP1, PLPP3, PLS3, PLVAP, PLXDC1, PLXDC2, PNCK, POSTN, POU3F3, PPP1R1A, PPY, PRAP1, PRCP, PRICKLE2, PRKG2, PRND, PRPH, PRRX1, PRSS12, PRSS23, PRSS3, PRSS35, PRSS8, PSD, PTCH2, PTN, PTPRB, PTPRC, PTPRD, PTX3, PXDNL, PYY, RAB25, RAB3IL1, RAI14, RALGPS1, RAMP1, RAMP2, RAP2B, RARRES1, RASGRP2, RASL12, RASSF2, RBM4, RBP2, RDH10, RELN, REN, RET, REXO5, RGCC, RGS2, RGS5, RHOQ, RNASE1, RSPO1, RSPO2, RSU1, RTN1, RUNX1T1, S100A14, S100A4, S100A8, S100B, S1PR3, SBSPON, SCARA3, SCARA5, SCD, SCG3, SCRG1, SCT, SDCBP2, SELENOP, SEMA3C, SEMA5A, SEMA5B, SEPTIN11, SERPINA1, SERPINE2, SERPINF1, SERPING1, SERPINI1, SFRP1, SFRP2, SHISA3, SI, SLC15A1, SLC18A3, SLC25A37, SLC26A3, SLC26A7, SLC37A4, SLC38A5, SLC39A5, SLC46A1, SLC4A1, SLC5A12, SLC6A19, SLC6A9, SLC7A7, SLC7A9, SLC9A3, SLIT3, SLITRK2, SLITRK5, SLPI, SMIM22, SMIM24, SNTB2, SNX18, SNX29, SOCS3, SOX10, SOX18, SOX4, SOX6, SPARC, SPARCL1, SPEG, SPON1, SPP1, SRPX, SST, SSTR1, STMN2, STX3, SULF1, SULF2, SULT1A1, SULT1C2, SULT1E1, SUSD2, SVEP1, SVIL, SYNC, SYNM, SYNPO2, TAGLN, TAGLN3, TBX3, TCF21, TENM3, TENM4, TFPI, THBS2, THY1, TM4SF1, TM4SF20, TMEM176A, TMEM45B, TNC, TNMD, TNXB, TOP2A, TOX, TPM1, TPM2, TRIO, TSHZ2, TSPAN11, TSPAN5, TTR, TTYH1, TTYH2, TUBA1A, TUBB, TUBB2A, TUBB2B, TVP23A, TWIST2, TWSG1, UBE2C, UCHL1, UGT2B17, UNC5B, UNC5CL, UPK3B, VAMP8, VIM, VIP, VLDLR, VWF, WFDC1, WIF1, WNT11, WNT2B, WT1, XPNPEP2, ZCCHC24, ZFHX4, ZFP36, ZFPM2, ZG16, ZNF503, ZYX

Column: media-2.xlsx-Table_S20-Gene
Caption: (SSVI) algorithm 17 that scales well with thousands of genes and spots (Algorithm 1; **Supplementary Table 1**)
Genes (1022): A2M, ABCA5, ABCB1, ABCC9, ABCG1, ABCG2, ABHD17C, ABHD3, ABRACL, ACAA2, ACAP1, ACAT2, ACE2, ACHE, ACKR1, ACOX1, ACSS2, ACTA2, ACTB, ACTC1, ACTG1, ACTG2, ADAM33, ADAMDEC1, ADAMTS1, ADH1B, ADM, ADSS2, ADTRP, AEBP1, AGPAT4, AGR3, AHCYL2, AKAP12, AKAP19, AKIRIN2, AKR1B10, ALDH18A1, ALDOC, ANK3, ANKRD37, ANKRD40CL, ANPEP, ANTXR2, ANXA1, ANXA2, ANXA4, AOC1, AOC3, AP3S1, APIP, APLNR, APOC1, APOE, APPL2, AQP8, AREG, ARHGAP17, ARHGDIB, ARL14, ARL4A, ARL5B, ARL6IP5, ARPC1A, ARPC3, ARPC5, ARRDC4, ASB2, ASCL2, ASPN, ASS1, ATF3, ATOH1, ATP1A1, ATP1B1, ATP1B3, ATP5MK, ATP6V1D, ATP8A1, AVIL, B2M, B3GALT5, B3GNT5, B4GALT1, B4GALT4, BAMBI, BARX2, BCAS1, BCAS4, BCL10, BCL2L11, BCL6, BDKRB2, BEST4, BGN, BHLHE40, BHLHE41, BIRC3, BLCAP, BLK, BMP3, BNIP3L, BNIP5, BOLA3, BTG2, BTNL3, BTNL8, BZW1, C11orf86, C11orf96, C12orf75, C1QB, C1R, C1S, C1orf115, C1orf116, C3, C3orf85, C7, C8orf33, CA1, CA13, CA2, CA4, CA7, CAB39, CALD1, CALM1, CAMK2N1, CAP1, CAPN2, CAPN8, CASP10, CASP5, CASP7, CAST, CAV1, CAVIN1, CAVIN2, CAVIN3, CCDC152, CCDC68, CCL15, CCL19, CCL20, CCL21, CCL28, CCN1, CCN2, CCNG2, CCNYL1, CD14, CD163, CD164, CD177, CD19, CD24, CD37, CD52, CD53, CD55, CD59, CD74, CD79A, CD79B, CD9, CDA, CDC50B, CDCA7, CDH1, CDH17, CDH5, CDHR2, CDHR5, CDKN1A, CDKN2B, CEACAM1, CEACAM5, CEACAM6, CEACAM7, CEBPG, CES2, CES3, CFD, CFDP1, CGN, CHGA, CHGB, CHMP1B, CHMP2B, CHMP4B, CHMP5, CHP1, CHRDL1, CHRNA3, CIDEC, CIPC, CKB, CLCA4, CLCN2, CLCN3, CLDN23, CLDN4, CLDN5, CLDN7, CLDN8, CLIC5, CLRN3, CLU, CMAS, CMPK1, CNIH4, CNN1, CNNM4, CNST, COL12A1, COL17A1, COL18A1, COL1A1, COL1A2, COL3A1, COL4A1, COL4A2, COL6A1, COL6A2, COL6A3, CORO1A, CORO2A, COTL1, COX17, COXFA4L3, CPE, CPNE8, CRIP2, CRYAB, CRYBA2, CRYBG2, CSRP1, CSRP2, CTDSP2, CTNNA1, CTNND1, CTSA, CTSC, CTSD, CTSE, CTSH, CTSS, CXADR, CXCL13, CXCR4, CYCS, CYFIP1, CYP2S1, CYP3A5, CYP4F2, CYP51A1, CYSTM1, DAAM2, DAZAP2, DCK, DCN, DDIT4, DDX60, DEDD2, DEPP1, DES, DGKA, DHCR24, DHRS9, DMBT1, DNAJB1, DPP4, DPT, DSC2, DSG2, DUOX2, DUSP1, DUSP2, DUSP5, DUSP6, DYNLL1, DYRK2, EBF1, ECRG4, EDN2, EDN3, EEF2K, EFEMP1, EFNA1, EFNB2, EGLN1, EGLN3, EGR1, EHD2, EIF4G2, ELAVL4, ELOVL5, EMILIN1, EMP1, ENDOD1, ENPP1, ENPP2, ENTPD5, EPB41L4B, EPCAM, EPHA2, EPHB3, EPS8, EPS8L1, EREG, ERO1A, ERRFI1, ESYT2, ETS1, ETV6, EZR, F11R, F2RL1, F3, FA2H, FABP1, FABP2, FABP5, FAM107A, FAM107B, FAM110C, FAM13A, FAM3D, FBLN1, FBLN2, FBXO32, FDCSP, FDFT1, FDPS, FEM1C, FFAR4, FGFBP1, FHL1, FHL2, FILIP1L, FLNA, FLNB, FLT3, FLVCR2, FMO5, FN1, FOS, FOSB, FOXA2, FOXF1, FOXF2, FRMD3, FRZB, FTH1, FUCA1, FXYD3, GADD45A, GALNT1, GALNT12, GALNT7, GAP43, GBP3, GCG, GCNT3, GDA, GDPD2, GGA2, GGT5, GHITM, GINM1, GJA4, GLDN, GLOD5, GLRX, GLTP, GMFG, GNA13, GNG11, GNG12, GPA33, GPNMB, GPR153, GPRC5A, GPSM3, GPX3, GRAMD2B, GREM1, GREM2, GRTP1, GSKIP, GSN, GUCA2A, GUCA2B, H1-2, H2AC6, H2AZ1, H3-3A, H3-3B, HACD2, HAND2, HBA2, HBB, HBEGF, HCLS1, HEPH, HES6, HEXIM1, HGD, HHLA2, HIGD1A, HINT1, HK2, HKDC1, HLA-B, HLA-C, HLA-DMA, HLA-DMB, HLA-DPA1, HLA-DPB1, HLA-DQA1, HLA-DQB1, HLA-DRA, HLA-DRB1, HMGB2, HMGCR, HMGCS1, HMOX1, HOXA13, HPGD, HSBP1L1, HSD17B11, HSD17B2, HSPA1A, HSPB3, HSPB6, HTATIP2, ICAM1, ID1, IDI1, IER3, IFI27, IFI6, IFITM2, IFITM3, IFNGR1, IFNGR2, IFNLR1, IFRD1, IGFBP3, IGFBP5, IGFBP6, IGFBP7, IGSF9, IL10RB, IL16, IL18, IL2RG, IL32, INAVA, INPP5D, INSIG1, INSL5, INSM1, IQGAP2, IRF1, IRF6, IRF8, ISG15, ISG20, ITFG1, ITGA5, ITGB2, ITIH5, ITM2B, ITPKA, ITPRID2, IVNS1ABP, JAK3, JCHAIN, JOSD1, JUN, JUND, KALRN, KANK2, KCNJ8, KCNK1, KCNK5, KCNMB1, KCTD5, KCTD9, KDM3A, KIAA1217, KIT, KLF2, KLF3, KLF4, KLF6, KRT20, KRT8, KRTAP13-2, LAMA1, LAMA3, LAMB3, LAMC2, LAMTOR3, LAPTM5, LBH, LCK, LCN2, LCP1, LDHA, LDLR, LGALS3, LGR4, LGR5, LIFR, LIMA1, LIMD2, LIPH, LITAF, LMO7, LMOD1, LPIN2, LPXN, LRP4, LRRC1, LRRC19, LRRFIP1, LSP1, LTB, LURAP1L, LY75, LYPD8, LYVE1, LYZ, MACIR, MADCAM1, MAFF, MAL2, MALL, MAOA, MAP1LC3B, MAPK6, MARCKS, MARVELD3, MCAM, MCL1, MCOLN2, MCUB, MCUR1, MDK, MEP1A, MERTK, MFAP4, MFGE8, MFSD2A, MGLL, MGP, MGST3, MIA2, MICAL2, MICU2, MIDN, MIER3, MISP, MKI67, MLPH, MMP2, MMP28, MMRN1, MOB3B, MPC1, MRC1, MRGPRF, MS4A1, MS4A12, MSLN, MSMO1, MSRB3, MT1G, MT1H, MT1M, MTMR11, MUC12, MUC13, MUC17, MXD1, MXI1, MXRA7, MYBPC1, MYC, MYH11, MYL12A, MYL12B, MYL9, MYLK, MYO15B, MYO1D, MYO1E, MYO5B, NAAA, NABP1, NAMPT, NAP1L1, NCF1, NCOA7, NDFIP2, NDRG1, NDUFA1, NDUFB3, NEDD9, NET1, NEURL1B, NEXN, NFIL3, NHERF1, NHERF4, NKX2-3, NME4, NNMT, NOTCH3, NPC1, NPEPPS, NR1I2, NR3C2, NR4A1, NT5C3A, NTN1, NUDT4, OAS1, OCIAD2, OCLN, ODC1, OGN, OLFM4, OPN3, OPTN, OTOP2, P2RY1, P3H2, P4HA1, PACSIN2, PAG1, PAPSS2, PAQR8, PARM1, PARP1, PARP12, PARP4, PAX5, PBLD, PCK1, PCSK1N, PDCD4, PDCD6IP, PDE3A, PDE9A, PDGFRB, PDK4, PDLIM1, PDLIM3, PDLIM7, PDZK1, PECAM1, PERP, PEX26, PFKFB3, PFKP, PGCKA1, PGM5, PHLDA1, PHLDA2, PHLPP2, PHOX2B, PI3, PICALM, PIGR, PIGZ, PIM1, PIP5K1B, PITX1, PKIB, PLA2G2A, PLA2G4F, PLAAT2, PLAC8, PLAC9, PLAUR, PLBD1, PLCG2, PLCXD1, PLEKHA7, PLEKHB2, PLGRKT, PLIN3, PLN, PLOD2, PLP1, PLPP1, PLS1, PLVAP, PMP22, PNPLA2, POF1B, PON2, POSTN, POU2AF1, POU5F1, PPARD, PPARG, PPP1R14A, PPP1R14C, PPP1R18, PPP2CB, PRAP1, PRCP, PRDM1, PRDX6, PRELID2, PRELID3B, PRELP, PRKCD, PRR13, PRR15, PRR15L, PRSS12, PRSS23, PRSS3, PSCA, PTGDS, PTK6, PTP4A1, PTPN6, PTPRC, PTPRF, PTPRH, PTPRJ, PTPRR, PTTG1, PTTG1IP, PYY, RAB11FIP1, RAB9A, RAC2, RAMP2, RAP1B, RAP2B, RASGRP2, RASSF6, RBM47, RBPMS, RCAN1, RCAN2, REEP3, REG1A, REG4, REP15, RETREG1, RETSAT, RFC4, RFK, RGMA, RGMB, RGS2, RGS5, RHBDL2, RHEB, RHOB, RHOF, RHOU, RHPN2, RIN2, RIOK3, RMI2, RND3, RNF103, RNF149, RNF7, RRAGC, RSAD2, RSPO1, RSPO2, RTN4, S100A10, S100A4, S100B, S100P, SAMD9, SASH3, SAT1, SBDS, SC5D, SCARB1, SCD, SCGN, SCIN, SCNN1A, SCNN1B, SCNN1G, SCP2, SDCBP2, SDHD, SECTM1, SELENOM, SELENOP, SELENOS, SEMA3C, SEPHS2, SEPTIN1, SERPINB1, SERPING1, SERTAD1, SFN, SFXN1, SGK1, SGK2, SH3BGRL2, SHROOM3, SI, SIAE, SIPA1L3, SKP1, SLC15A1, SLC16A1, SLC16A3, SLC16A9, SLC17A4, SLC17A5, SLC1A1, SLC20A1, SLC20A2, SLC25A25, SLC25A5, SLC26A2, SLC26A3, SLC2A1, SLC2A5, SLC30A10, SLC35A3, SLC35D1, SLC35F5, SLC39A14, SLC3A1, SLC40A1, SLC49A4, SLC4A4, SLC51B, SLC5A1, SLC6A19, SLC6A8, SLCO2A1, SLIT3, SMAD3, SMAP2, SMCO4, SMIM14, SMIM31, SMIM5, SMOC2, SMPD1, SMPDL3A, SNRPD1, SNX9, SORBS1, SORL1, SOWAHA, SOWAHC, SOX10, SOX6, SP100, SPARC, SPARCL1, SPATS2L, SPEG, SPI1, SPIB, SPINT2, SPPL2A, SPRED2, SPRY2, SPTSSA, SQLE, SQSTM1, SRGN, SRI, SRPX, SRSF5, SST, ST3GAL3, ST3GAL4, STAG3, STK17B, STK24, STMN1, STX3, STYK1, SULT1A2, SULT1B1, SUSD6, SYNM, SYNPO2, SYTL2, TACC3, TAGLN, TAX1BP3, TBC1D10C, TBX10, TBX2, TCEAL3, TCEAL4, TCF7L2, TCIM, TCL1A, TDP2, TENT5A, TESK2, TFF1, TFG, TFPI, TFRC, TGFB1I1, TGM2, THY1, TICAM1, TIMP3, TINAG, TLCD4, TLR3, TM4SF1, TM9SF2, TMBIM1, TMBIM4, TMC5, TMC8, TMCC3, TMCO1, TMEM158, TMEM164, TMEM171, TMEM181, TMEM236, TMEM238L, TMEM37, TMEM45B, TMEM50A, TMEM59, TMIGD1, TMPRSS2, TMSB4X, TNC, TNFAIP2, TNFAIP3, TNFRSF21, TNFSF10, TNS1, TNXB, TOP2A, TOX, TP53I3, TP53INP2, TPH1, TPM2, TPM4, TPMT, TPSAB1, TPSB2, TRIB1, TRIB3, TRIM15, TRIM31, TRIM36, TRPM6, TSC22D1, TSPAN1, TSPAN3, TSPAN7, TSPAN8, TTC22, TUBA1A, TUBAL3, TUBB2A, TUBB2B, TXNDC17, TXNRD1, TYMS, UBE2B, UBE2C, UCP2, UGCG, UGP2, UNC5B, UPP1, USP53, VAPA, VAV1, VAV3, VDAC2, VDR, VEGFA, VIM, VIPR1, VMP1, VWF, WASL, WFDC1, WIPF1, WT1, XDH, XPR1, YOD1, YPEL2, YPEL5, YWHAZ, ZFAND2A, ZFAND5, ZFP36, ZFYVE28, ZG16, ZNF165, ZNF706, ZZEF1

Column: nihpp-2023.06.07.544126v1.pdf-16-ACTA2; nihpp-2023.06.07.544126v1.pdf-16-ACTA2_1
Genes (6): CNN1, COL1A1, DES, GREM2, KCNMB1, WFDC1
